Paper: PMC11968908
Source: Rummagene, which extracts columns of genes from supplementary tables. Genes are given as human symbols even where the study used another organism, and not in the table's order.

Column: 41420_2025_2421_MOESM1_ESM.docx-1-AADAT
Genes (70): ABCB11, ABCD1, ABCD2, ACACB, ACADL, ACADVL, ACMSD, ADH4, ADIPOQ, ADM, AFMID, AFP, AIFM2, AKR1A1, AKR1B1, AKR1B10, AKR1C1, AKR1C2, AKR1C3, AKR1C4, AKR7A2, AKT1, AKT2, ALDH8A1, ANXA1, APOA4, APOA5, APOC1, APOC2, APOC3, APPL2, ATCAY, ATP2B4, AVP, AVPR1A, BAD, BCKDK, BCL2L1, BGLAP, BHMT, BMP2, BMP5, BMP6, BRCA1, CA9, CACNA1H, CALM3, CALR, CAV1, CBL, CBR1, CBR4, CCL19, CCL21, CD74, CEACAM1, CES1, CLCN2, DSG1, EDN1, EPO, PHKA2, PHKG2, SLC5A5, SMYD3, SOX10, SP1, TAT, TBXA2R, TGFB1

Column: 41420_2025_2421_MOESM1_ESM.docx-1-CLN3
Genes (70): CNR1, COQ10A, COQ10B, COQ2, COQ3, COQ4, COQ5, COQ6, COQ7, COQ8A, COQ8B, COQ9, COX6B1, CPT1A, CRYZL1, CYP11A1, CYP11B1, CYP11B2, CYP17A1, CYP19A1, CYP2B6, CYP46A1, CYP4F11, CYP4F12, CYP4F2, CYP7A1, DAB2, DCAF5, DGAT2, DGKQ, DHRS4, DHRS9, DKK3, DKKL1, EDNRB, EGR1, EIF6, ELOVL5, ERFE, ERLIN1, ERLIN2, ETFBKMT, F5, F7, FABP1, FABP3, FABP5, FDXR, FGF19, FGFR4, FIBIN, FMO1, FMO2, FOSB, GCDH, NEFL, NKX2-2, NKX3-1, NTRK3, OXT, OXTR, PAPPA, PARP1, PCNA, SLIT3, STK39, TACR1, THBS1, TLR2, TSPO

Column: 41420_2025_2421_MOESM1_ESM.docx-1-FMO4
Genes (61): A2M, AANAT, ABCB4, ABHD2, ACAT1, CLDN4, CPS1, CSN1S1, CYBA, CYBB, FSHB, GATD1, GHSR, GIP, GLO1, GOT2, GPD1, GPD2, H6PD, HAGH, HMGCS2, HSD11B2, HSD17B1, HSD17B10, HSD17B3, HSD17B6, IDO1, IDO2, IL1B, INS, INSIG1, INSIG2, IRS1, IRS2, KDSR, KLHL25, KMO, KYAT1, KYAT3, KYNU, LHB, LONP2, LPGAT1, MALRD1, MFSD2A, MID1IP1, MLXIPL, MLYCD, MTLN, NCOR1, NCOR2, OXCT2, SLC27A5, SPHK2, SPP1, SRC, TFAP4, TGFB2, TYRP1, WBP2, YAP1

Column: 41420_2025_2421_MOESM1_ESM.docx-1-NDUFA9
Genes (69): BDH1, BDH2, FOSL1, FOXP1, FOXP3, HSD3B1, HSD3B2, HSF1, IGFBP7, MAOB, MBP, MTAP, NASP, NCOA2, NMT1, NQO1, NQO2, NR1D1, NR1H2, NR1H3, NR1H4, NR4A3, OXCT1, PANK2, PARK7, PDK1, PDK2, PDK3, PDK4, PDSS1, PDSS2, PIBF1, PLA2G3, PLIN5, PNKD, PPARA, PPARD, PPARGC1A, PPTC7, PRKAG2, PRKCE, PRMT3, PROX1, PTGS2, RDH10, REST, RGN, RPL27, SCAP, SCN11A, SCNN1B, SIN3A, SIRT1, SIRT4, SIRT5, SIRT6, SLC12A3, SLC22A13, SLC45A3, SLC7A11, SLC7A7, SLIT2, SNCA, SOX9, SRD5A1, SRD5A2, SREBF1, STAR, TXNIP

Column: 41420_2025_2421_MOESM1_ESM.docx-1-STARD3
Genes (69): AACS, ACACA, ACE, ACOD1, ACSS3, ADAM15, ADCY1, ADCY2, ADCY3, ADCY5, ADCY6, ADCY8, AHR, AIFM1, AKAP8, AQP1, AR, ARG1, ASS1, ATP2B1, ATP5F1A, AXIN2, BMI1, CASP9, CCND1, CCR7, CD38, CDA, CDK4, CFLAR, CFTR, CKB, CLDN1, CREB1, CYP1B1, DCPS, DDIT4, DEFB104A, DEFB104B, EFNA5, EIF4E, HMGCL, HMGCLL1, SLC37A4, STARD4, STAT5B, SULT1C4, TDO2, TGFB3, TGFBR3, TH, TNFSF4, TPI1, TRERF1, TREX1, TRIB3, TWIST1, TYSND1, UBIAD1, UCP1, UGT1A8, UGT3A2, USP8, VKORC1, VKORC1L1, VPS54, WDTC1, WNT4, XRN1

Column: 41420_2025_2421_MOESM1_ESM.docx-1-ELK1
Genes (68): ERRFI1, FBP1, FBXO32, FDX1, FOS, GABRB1, GAS6, GBA1, GJB2, GLB1, GNAI1, GNB1, GNG2, GOLPH3, GPI, HDAC6, HNRNPD, HOXA11, HOXA13, HOXA9, HOXB13, HOXD13, HPCA, IGF1R, JAK2, KLF2, KLF9, LARP1, MAP4K1, METTL21C, MSN, MSTN, NCF1, NCOA4, NDOR1, NPAS4, NR3C1, P2RY4, P2RY6, PCK1, PCK2, PIK3CA, PLAT, POR, POSTN, PPP1R9B, PRKAA1, PRKAA2, PSPH, PTAFR, PTGDR, PTGER2, PTGER4, PTGFR, RECQL5, ROCK2, RPS6KB1, RWDD1, SCNN1A, SCNN1D, SCNN1G, SERPINF1, SFRP1, SGK1, SLC39A9, TYMS, UBE3A, UCN3

Column: 41420_2025_2421_MOESM1_ESM.docx-2-RPL8
Genes (35): ACSF2, ACSL4, ALOX5, ATG5, ATG7, ATP5MC3, CARS1, CS, CYBB, DRD4, DRD5, DUOX1, DUOX2, EIF2AK4, EMC2, G6PD, HMOX1, HRAS, IREB2, KEAP1, KRAS, LPCAT3, NOX1, NOX3, NOX4, NOX5, NRAS, PGD, PRKAA2, RRM2, SLC2A6, SLC2A8, STMN1, TP53, VDAC2

Column: 41420_2025_2421_MOESM1_ESM.docx-2-BAP1
Genes (31): ABCC1, ACVR1B, ALOX12, ANO6, ATF3, ATM, BMAL1, CD44, DNAJB6, DUSP1, EGLN2, ELAVL1, FBXW7, HMGB1, IDH1, IFNG, LONP1, MIOX, MT3, MTDH, NCF2, NF2, NFS1, NOS2, OTUB1, PANX1, PTGS2, TGFBR1, TNFAIP3, TP63, YY1AP1

Column: 41420_2025_2421_MOESM1_ESM.docx-2-SLC7A5
Genes (31): AGPAT3, ALOX15, ARRDC3, ATF4, ATP6V1G2, CAPG, CBS, CEBPG, EIF2S1, FTL, GDF15, HBA1, HERPUD1, HNF4A, HSD17B11, KLHL24, MAP3K5, MAPK14, MAPK3, NNMT, RGS4, SETD1B, SLC2A12, SLC3A2, TF, TRIB3, TUBE1, VEGFA, XBP1, ZFP69B, ZNF419

Column: 41420_2025_2421_MOESM1_ESM.docx-2-NGB
Genes (30): AKR1C1, AKR1C2, AKR1C3, ALOXE3, AURKA, BRD4, CDKN1A, CISD1, DPP4, FADS2, GABPB1, GPX4, HELLS, HIF1A, HSF1, HSPA5, HSPB1, ISCU, JUN, MT1G, MUC1, NFE2L2, NQO1, PRDX1, RB1, RIPK1, SCD, SLC40A1, SQSTM1, YWHAE

Column: 41420_2025_2421_MOESM1_ESM.docx-2-CA9
Genes (32): AIFM2, ALOX15B, CAV1, CDKN2A, CDO1, CHAC1, CHMP5, CHMP6, EGFR, ENPP2, FANCD2, FTH1, FTMT, GCH1, GCLC, HIC1, LAMP2, MAFG, MTOR, MYB, PEBP1, PLIN2, PLIN4, PROM2, SAT1, SLC2A1, SLC2A14, SLC2A3, SOCS1, TFRC, TMBIM4, ZFP36

Column: 41420_2025_2421_MOESM1_ESM.docx-2-DDIT3
Genes (33): ACSL3, ALB, ANGPTL7, ASNS, BNIP3, CISD2, DDIT4, FH, GPT2, GPX2, JDP2, LURAP1L, MAPK1, OXSR1, PCK2, PHKG2, PML, PRDX6, PRKAA1, PSAT1, SELENOS, SESN2, SLC1A4, SLC7A11, SRC, SRXN1, STAT3, TSC22D3, TXNIP, TXNRD1, UBC, VLDLR, ZEB1
